Source: Rummagene, which extracts columns of genes from supplementary tables. Genes are given as human symbols even where the study used another organism, and not in the table's order.

Genes (71): MUC4, ZNF844, NRAS, ME1, NAV3, FBXO16, MUC21, FOXD4L1, CCDC73, HK2, CCT3, SPATA31F1, BTBD7, MT-ND4, LCE5A, IRF4, TBC1D7, MARK3, EPHA1, PCDHA6, PDE10A, SLC35B4, OR4L1, YRDC, GABRG1, FIBP, KIR2DS4, PRAMEF10, CNPPD1, PEA15, NPIPA5, SDHA, ANKRD34A, CFAP157, TTN, IGFN1, TREM1, KLHL33, CRB2, NCOA7, ZNF546, UBASH3B, CSF2RB, XPR1, MAPKAP1, TYRO3, PCDHA12, MARCHF1, MYO7A, TUFM, AKAP13, NAV2, TP53, TGM7, DST, GRM1, TTC27, HCK, CAVIN3, PLD4, FAM153A, HOXB8, POTED, LILRB3, ZNF646, IDO2, SEZ6L2, MUC17, NBPF1, CACNA1G, VPS8
Column: pone.0188228.s004.xlsx-Sheet1-Unnamed_0
Caption: prostate cancer SNVs (single nucleotide variants) in the PDX tumours other than TP53 (H455) (**S2 Table**)  Single nucleotide variants (SNVs) and mutations for PDX H455.(XLSX)  Click here for additional data file

Paper: PMC5690647
